Paper: PMC6445514
Source: Rummagene, which extracts columns of genes from supplementary tables. Genes are given as human symbols even where the study used another organism, and not in the table's order.

Column: pone.0214709.s002.docx-0-Gene; pone.0214709.s001.docx-0-Antibody
Caption: silico PCR tool with the UCSC genome browser. The primer sequences are shown in **S2 Table**  Primer sequences used for qPCR for Col1, Col2, ColX, Acan, MMP1, MMP3, MMP13, ADAMTS5 and IL-6.(DOCX)  Click here for additional data file
Genes (5): ADAMTS5, MMP3, MMP13, MMP1, IL6
